Source: Rummagene, which extracts columns of genes from supplementary tables. Genes are given as human symbols even where the study used another organism, and not in the table's order.

Genes (502): CCND3 XPO1 PARG MUTYH DOT1L FOXN3 CCNE1 CD52 PARP2 RRM2 MCM8 UBE2A SETX FUS JAK3 UBE2V2 MSH6 INPPL1 PRKCH POLE2 MAPK7 PIGF ITK TEC CEBPG HDAC2 AKT1 MDM4 PDGFRB IRAK4 RAD51C POT1 TOPBP1 MAPK9 CCNO ERCC4 FANCL CDT1 ANKRD17 TREX2 MKNK1 ATR RFC5 PRKAA1 ALKBH1 XRCC5 HSP90AA1 ANTXR1 BIRC5 HDAC4 PTPN6 MDM2 PORCN CIDEA POLE AURKA CSNK1D FANCM RAD54B ATRIP PSMD1 CCNG1 CCNB3 ERCC6 NSD2 PARP4 RAC1 PIK3CB AIFM1 DRD2 UBE2T EHMT2 RPRM RAD52 GTF2H4 KDR BUB1 NFKB1 APEX2 MAP2K1 KNTC1 APTX SUPT3H IDH2 SMO STEAP3 DLGAP5 FGR MPG RAD18 RELA FGFR4 POLL XPA RAD23B ING1 WRAP53 IL1B GADD45G TNFSF11 RPAIN SIRT1 WRN TEK LIG1 RARB LDHA CDC25C PARP3 EGFR POLR2G MAP2K2 BCR IL6R VCP PTPN11 EI24 WDR33 FEN1 GTF2H2 PLK1 SHISA5 NEIL1 BRAF CDK6 BTG2 JAK2 HDAC6 MLH1 ADGRB1 TNFRSF10B PIM1 UBE2B POLM ATXN3 XAB2 FANCE CHAF1A PERP GTF2H5 TREX1 SMC1A UBE2N EIF4E LRIG1 CCNB1 RAD17 RAD51D CIB1 RAD54L UVRAG DNTT CHEK2 PPM1D CHEK1 STAT3 ERCC1 SGK3 TOP2A SEMA4A DNA2 TERF1 DCLRE1C BMX TIPIN TRIAP1 MSH3 POLB XPC SYK FGFR3 MTOR PNKP IKBKE IP6K3 RFC2 VEGFA CCNH MAPK13 ASF1A MYC RUVBL2 DKC1 HDAC8 MAP3K8 NME2 CTNNB1 RECQL PRKCG HUS1 SRC MAPK1 POLD3 DCLRE1A CD274 MAPK3 PTTG1 FANCF MAP3K14 PSME4 LIG3 CDK2 TNFSF13B OXR1 DMC1 IGF1R PIK3CD BRCA2 POLQ SESN1 EME1 MAP4 FYN MCL1 ZWINT NEK11 PRKCI HPRT1 PRKCE MNAT1 GTF2H1 PMS2 TFF2 SPO11 CCNE2 PMS1 APEX1 ESR1 NHEJ1 TRIM24 UBB ROCK2 KDM1A CASP3 WRNIP1 PGD MBD4 UBA52 ATP23 TYRO3 IGHMBP2 MMS19 FANCC CDC25B DUT RBBP8 CDKN2A MET DDIT3 LIG4 RAD51 BARD1 AR ALK FLT1 PCNA CDK1 CCND1 MLH3 ERCC2 DDX11 TP53BP1 NBN CRY1 CCNA2 CHFR MSH2 RPA1 RNF8 MAPK12 PTCH1 RECQL4 E2F1 MAPT GTF2E2 POLH PDK1 TP53 ESR2 DDB2 MS4A1 MRE11 BLK TOP2B RPA2 REV3L MGMT XRCC4 AKT3 PTEN CDC25A RPL13A SOD1 BUB1B GSK3A DCLRE1B PTGS2 CDK7 NAE1 CCND2 CENPF FGFR1 GLS FANCA CYCS BRD4 RXRB XRCC2 PRIM1 PML BLM DHFR GTF2H3 UPF1 AKT2 PRKCA BCL2 TYMS ABL2 CCNB2 MAPK11 SLX4 HMGB2 PALB2 MDC1 RAD9A INSR TRRAP MAD2L2 ERCC5 XIAP P4HB MUS81 ATM BRSK1 NEIL2 TGFB1 FANCD2 CDKN2B JAK1 TERF2 PRIM2 EPHA2 RFC4 CDKN2D FGFR2 HDAC1 RXRA APAF1 ERCC3 CUL4A RBM14 IDH1 TNF KIT PRKCSH NUDT1 REV1 WEE1 PRKCB PTK2 TDP1 RAD21 NAMPT REXO2 RFC1 MAP2 ERBB2 PRKCD XRCC1 RUVBL1 COP1 PRKDC CDK4 POLDIP2 GTSE1 XRN2 LYN GSK3B SLK RAD1 RINT1 PARP1 FLT4 CETN2 PRKCQ POLN USP1 RPS6KB1 ABL1 TADA3 HDAC3 KAT5 NOTCH1 TCEA1 XRCC3 EZH2 ROCK1 RRM2B MAPK8 NR2C2 SUMO1 TOP1 PIM3 TTK NCOA6 CREBBP H2AX MAP3K20 PDGFRA RARG RPA4 BRCA1 YBX1 TERT CCR5 ABCF2 RAD51B CSNK1E KAT2A CRY2 RFC3 GADD45B XRCC6 SMC6 TNFRSF8 DDB1 LAP3 POLI UBE2V1 GADD45A CDKN1A TAF2 SIAH1 RB1 TNP1 CDC6 PIM2 TBK1 AURKB OGG1 FRK POLK MSH4 FANCI ATRX CDK9 AURKC RAD23A RBBP4 TIMELESS RARA UBE2I AXL IL6 RAF1 PAK1 TDG EXO1 TP73 BTK TAF5L ERCC8 PSMB1 POLA1 LCK SMC3 ZW10 MAPK14 CHAF1B SF3B3 TXN BRIP1 PAK4 CCNG2 EP300 RPA3 RRM1 RECQL5 UNG POLG PIK3CA MSH5 RAD50 RPS27A POLG2 NTRK1 SMC2 FANCB RET PIK3CG TRPV1 POLD1 RNF168 NTHL1 TUBB FANCG SSBP1 CUL4B MAD2L1 FLT3 PRKCZ
Column: 41467_2021_26570_MOESM3_ESM.xlsx-Fig_1-Figure_1; 41467_2021_26570_MOESM3_ESM.xlsx-Fig_1-Unnamed_7; 41467_2021_26570_MOESM3_ESM.xlsx-Fig_1-Unnamed_15

Genes (106): RPS6KB1 PARG CUL4A ABL1 MSH5 RAD1 ATM UBE2V2 PAK4 CCNB1 PERP PIK3CA CIB1 ATXN3 TP53BP1 SYK RRM2B AKT1 LCK DUT SSBP1 ESR1 BLK DRD2 MDM2 GTF2E2 UBE2A REXO2 NOTCH1 POLG SPO11 RAD51 BLM KDM1A SMC6 UBB RNF168 MAD2L1 JAK2 NUDT1 CDC25B ZWINT SF3B3 FANCE EPHA2 VCP CDK4 TOP2A RPA1 POLL CDC25A PRIM2 FANCL XIAP OXR1 ERCC6 POLA1 ANTXR1 PRKDC ZW10 BCL2 CENPF MTOR KAT2A MAP3K8 TYMS ERCC8 YBX1 SMC1A RFC2 ATRIP SEMA4A RAD51C NEIL2 TXN BRAF CCNO AURKB DLGAP5 XPA EP300 MAPK12 XRCC5 PIGF CHEK1 PARP4 RUVBL1 RPRM TOPBP1 CDK2 EHMT2 MCL1 BRCA2 XRCC6 PRKCQ BTG2 BRD4 RPA2 MKNK1 TTK PTK2 CREBBP FGFR4 FANCD2 PMS1 BTK
Column: 41467_2021_26570_MOESM3_ESM.xlsx-Fig_2-Figure_2

Genes (7): FAT1 NOTCH1 NSD1 CDKN2A CASP8 PIK3CA TP53
Column: 41467_2021_26570_MOESM3_ESM.xlsx-Fig_9-Figure_9; 41467_2021_26570_MOESM3_ESM.xlsx-Fig_9-Unnamed_5; 41467_2021_26570_MOESM3_ESM.xlsx-Fig_9-Unnamed_10

Genes (107): RPS6KB1 DLGAP5 CHEK1 YBX1 PAK4 RPRM PARP4 SF3B3 OXR1 BTG2 EPHA2 NOTCH1 SPO11 NEIL2 PIGF NUDT1 TOPBP1 ERCC6 ZW10 MAPK12 CCNO TTK RAD51C ATRIP RNF168 TXN CIB1 ZWINT BRD4 SMC1A RPA2 BRCA2 FANCD2 AKT1 ATXN3 SEMA4A BCL2 CASP8 BLK UBE2V2 XIAP MDM2 EHMT2 ESR1 XRCC6 PARG MSH5 XRCC5 EP300 MTOR FANCL PRKCQ KDM1A ANTXR1 RPA1 CDC25A BLM PMS1 RRM2B RFC2 SSBP1 ATM RAD1 TOP2A SMC6 TP53BP1 LCK REXO2 JAK2 PRIM2 POLL CDC25B RUVBL1 PERP POLA1 FGFR4 VCP UBE2A FANCE UBB DRD2 MAP3K8 RAD51 CDK2 MAD2L1 SYK AURKB DUT CUL4A POLG BRAF PRKDC XPA PIK3CA CCNB1 CENPF PTK2 MCL1 ABL1 MKNK1 ERCC8 GTF2E2 TYMS KAT2A CREBBP BTK CDK4
Column: 41467_2021_26570_MOESM3_ESM.xlsx-Sup_Fig_1-Supplemenal_Figure_1

Genes (109): GTF2E2 RUVBL1 UBE2A UVRAG KAT2A CUL4A POLG PAK4 CDK2 ANTXR1 CCNO REXO2 PRKDC ATXN3 MAP3K8 NEIL2 XIAP BRCA2 PIK3CA NOTCH1 VCP TP53BP1 FANCD2 JAK2 SMC6 PMS1 RRM2B FANCL PARP4 CDK4 PERP EPHA2 XRCC3 SF3B3 CREBBP YBX1 ZW10 TOP2A ERCC6 SYK BTK SMC1A KDM1A XPA FANCE MAPK12 MSH5 DLGAP5 UBE2V2 FGFR4 TTK USP1 RPA2 POLA1 PRKCQ RPRM MDM2 DUT BRAF BLM EP300 ATRIP RAD1 RFC2 MAD2L1 UBB TXN CENPF BRD4 PTK2 POLL RPS6KB1 BLK AKT1 CDC25B XRCC6 SPO11 RAD51C PIGF BCL2 CDC25A PARG ERCC8 MKNK1 RPA1 RNF168 AURKB TOPBP1 BTG2 ZWINT ESR1 DRD2 SSBP1 RAD51 XRCC5 CIB1 EHMT2 TYMS MTOR CCNB1 LCK SEMA4A CHEK1 PRIM2 NUDT1 OXR1 MCL1 ABL1 ATM
Column: 41467_2021_26570_MOESM3_ESM.xlsx-Sup_Fig_1-Unnamed_4

Paper: PMC8566594
